Gene lists read by software from the paper's tables and supplementary files (Rummagene). Names were converted to human gene symbols, whatever the organism studied; row order is not kept.

Genes (1533): ADGRF5, LIMS2, LOXL2, ADAM19, GPX3, ANGPTL1, GUCY1B1, TUBB6, GPSM3, MITF, LOXL4, CYGB, CAP2, BICC1, TNFSF13B, EFEMP1, ARHGAP10, SLC7A7, CSF2RB, FAM3B, PLTP, LST1, CXCR4, MAP4K1, BEX4, ALOX15B, COL5A1, VEGFC, NRROS, C4BPA, WIPF1, BCAM, AKR1B10, PLEKHG2, VGLL3, DOCK8, ANO1, COL22A1, FZD2, C4A, STAB1, CHST14, OLFML2B, BHLHE22, NPR1, SCARA3, PBX3, PTMS, COL6A3, FGF7, OSCAR, GNG2, CHRDL1, TNFAIP2, MMP3, C3, SLC16A2, SELL, VASH1, BCL2A1, PPP1R18, LRRC17, RAMP3, SLFN11, IL1R1, LRRN4CL, RAB7B, RGS19, SLAMF9, MARVELD1, EPYC, PXDN, C1QC, XAF1, CCDC80, KRT16, LAMC1, COXFA4L2, IFI44L, PTGIR, SH2B3, AKR1B1, TIMP3, VASN, F2RL3, GPC6, AKAP12, TSC22D3, LCN2, FOXF1, JAM2, MXRA5, TCEAL2, CX3CL1, FES, CTSG, SEMA6B, TLR2, TCF4, ENPP2, SLC2A5, FXYD6, CD79B, BMP8A, ITGA11, TIE1, PMP22, BGN, SFRP2, BNC2, LAPTM5, SEPTIN5, PTHLH, RNF122, CD276, FCGR3A, DACT1, COL8A1, SERPINH1, NXN, ENG, LOXL1, TIPE2, DKK2, PLA1A, WASF3, CCL5, TEK, TRIB2, TWIST2, KLHL5, COL11A1, JPH2, ZEB2, NOTCH4, FOLR2, FHL3, TNS3, WDR81, CHIT1, SELENOM, CHST2, CLEC5A, CA4, HSPA1A, NCKAP5L, LRRC15, WDFY4, ST6GALNAC5, RSAD2, SIGLEC7, NGFR, RASAL3, CCR2, TAFA5, CNN1, NAV1, LMOD1, KCNE4, ALOX5AP, FILIP1L, TACSTD2, PALM, FAM167B, SYNC, TLN1, ZNF532, SMO, THBS1, RUNX3, MPEG1, EFNB3, EDNRA, S100B, PCOLCE, CD70, NR3C1, PRDM8, NID1, ACTC1, SYNDIG1, ADAMTSL4, SLC22A17, CRIPTO, PIK3R6, MMP14, DDC, THEMIS2, FAM20A, NTSR1, C7, MRGPRF, SCG2, IL10RA, TGFB1I1, DOK2, FADS1, SPP1, ADAM12, RRAD, C14orf132, SPI1, KLHL6, SIGLEC9, ANXA5, VSTM4, MT1E, RNF150, DLG4, PAM, NFKB2, COL8A2, SCN1B, COL13A1, RNF144A, GPC1, LATS2, MYADM, C1QTNF1, C11orf96, AXL, STC1, SH3RF3, CD300LF, PRNP, LILRB2, MS4A7, APOL3, CXCL9, HCAR2, ANTXR1, DNM1, SLC12A4, P3H1, SERPING1, AOC3, AHNAK2, GJA1, ST3GAL1, DOCK10, SPSB1, DNAAF9, G0S2, CPA3, CXCL11, STMN2, CTSF, STX11, DPEP2, SAMD9L, PDLIM3, SLC2A6, CD48, NFIC, LDOC1, GBP1, SASH3, SSPN, RASSF2, ENO2, DUOX2, NKX3-2, TMEM158, TNXB, F13A1, CACNA1H, TNS1, TTPA, CHST10, HLA-DRA, FOXS1, RASSF4, DEFA6, OMD, ATP10A, SELE, KCNMB1, MFNG, S100A4, ISG15, GAS1, JCAD, PPP1R12B, COX7A1, DDR2, NRP1, TSPAN18, AIF1L, COL6A2, S1PR2, RHOJ, ENTPD1, SPART, GUCY1A1, CRIP2, HOMER3, BCL6B, C3orf80, TCEA2, SOX7, HOPX, ID1, FAM110B, TSHZ2, MSR1, CTSO, HSD11B1, NUAK1, MYLK, LILRA6, HSPB6, NRP2, PIGR, RAB42, HTRA1, LTBP3, TGFB1, DUSP1, PLA2G5, IL6, P2RY6, BCAT1, DSE, ITLN1, FYN, LSP1, CSF1, CSPG4, SRGN, CPQ, HMOX1, EGFL7, CD93, ACKR1, TIMP1, APOL1, PACS1, MAP7D1, FCN1, CASQ2, UGT2B17, DKK3, LAMP5, RETNLB, MYL9, CNPY4, RTL8A, METRN, IGF2, CCL21, HLA-DMB, MSN, PALMD, AHNAK, GLI2, SLC2A3, GIMAP1, SERPINF1, CNTNAP1, L1CAM, PAMR1, ZNF385A, PDZRN3, F2R, EFHD1, MDFIC, QKI, CHRDL2, AFAP1L1, MMRN2, PTGER3, CHPF, PLEKHA4, PKD2, COL15A1, MX2, COL7A1, CLEC2B, LAYN, PGF, TAGLN, CLEC3B, PRKAR2B, RARB, CCL3L1, CCL20, SYNM, CTSB, THBS3, PRAM1, IGSF6, DOCK2, COMP, FOXC1, C1QTNF3, GALNT15, CD300A, ABI3, COL3A1, SGK2, ADAMTS7, MEOX1, FABP3, CORIN, GSDME, EFS, SLCO2B1, CD163, MEIS3, EFEMP2, MILR1, EGR2, STEAP4, SUGCT, NLRP3, TACR2, ADGRG3, SRPX, HAND1, RGS16, FNBP1, OLFML1, CDH2, CD8A, TWSG1, EMILIN1, ERG, KLK6, ANXA1, CD79A, PLAUR, ARHGAP25, PTGS1, ASPN, HSPB2, CPXM2, OLFM2, SCIMP, LTBP4, TBXA2R, CCL28, CPT1C, CHN1, GPR68, ADAMTS4, GNLY, CBX6, CCL8, AEBP1, HS3ST3A1, TRPV4, HMCN1, ADTRP, C1QB, FERMT2, FMNL1, PER1, FLT1, LHFPL6, RASA3, AHDC1, ADAMTS10, GIMAP7, CST7, IRAG1, IFFO1, ADAMTS12, PIK3AP1, C1orf54, LAT2, NOS3, ADGRL4, EHD3, SPHK1, MN1, NPTXR, CSGALNACT2, BLVRA, ZBED2, ZG16, SOX17, MS4A6A, TAGAP, CTSL, KLF2, CARD11, GNAI2, PALLD, JAK3, PODNL1, PHLDB1, CTIF, IL2RA, FADS2, MYO1F, MCEMP1, CYBB, MMP13, PTPRC, IRS1, RARRES1, PDE2A, MRC2, ADH1C, APOBEC3G, ARHGAP9, GPR161, MATK, SAMHD1, C5AR1, ANGPTL4, CIITA, FMNL3, SAMD11, GIPC3, CACNA2D1, BHLHE41, APLP1, PNMA1, THBS2, CLIP4, HVCN1, FGD5, CDKN1C, PLPPR2, MYH10, NUMBL, TSPAN11, INMT, PRKD1, MEOX2, PLXND1, MYH11, TSPYL5, SOX8, CYBRD1, C3AR1, APOD, ANPEP, COL4A2, CCDC88A, LRP1, MAN1C1, DNAJB5, LY96, VNN2, DEPP1, PODXL, SIRPA, COL1A2, NATD1, RGS4, TGFB2, HSD17B14, KCTD15, CLMP, PRICKLE2, CYRIA, PARVG, HLA-DPA1, PIK3CD, RFTN1, MT2A, LYL1, TMEM47, ZNF304, LILRB1, CRISPLD1, KCNMA1, RDX, COL5A3, GJA5, CCR7, ZBTB47, TNFSF4, CSF2RA, FAP, FPR3, FGF1, IGFBP3, SIGLEC1, GGT5, GLI3, RAB3IL1, MNDA, PLEKHO2, CEACAM7, RBP4, PDCD1, LAIR1, MAB21L2, CDH13, DENND5A, SLC49A3, GFPT2, TLR1, GIMAP8, PHYHIP, FZD4, FIBIN, NNMT, SPINK1, LUM, GBP2, SHISA2, EVC, COL14A1, RTL5, VAV1, ISLR, FSTL3, PLXNA4, TMEM121, NXPE4, PLK2, DPT, SLC39A2, SNAI2, SOCS3, ASB2, C6orf15, DOK5, SELENBP1, TPBG, ARMCX2, IFI16, BST2, CSRP2, GALNT18, TGFB3, TSPAN9, AGPAT4, MMP1, TMOD1, ITGA4, KANK3, SH3PXD2B, C1QTNF6, SFRP1, FGFR1, GAP43, RBP7, LZTS1, MEF2C, ARHGEF6, SLN, SAMSN1, MSRB3, KLHDC7B, TIMP2, CD300C, CLIC6, CDHR1, CALB2, SLC15A3, CCL26, SLC43A3, RAC2, ITGAX, ADAMTS16, EVA1B, SECTM1, PRRX2, HLX, NCF2, MMRN1, CD72, ARHGAP23, REG3A, INHBA, OBSL1, BHMT2, CNIH3, MPDZ, GJB2, PECAM1, FLNA, C1R, ZNF683, NPR3, HOXB2, LAG3, CORO1A, NOTCH3, ARNT2, MARCO, PLIN4, RAB34, SNED1, HLA-DQA1, RASSF8, SELPLG, ABCA3, IL11, MFAP4, CCDC69, CTF1, TM6SF1, ROR2, UBE2E2, MEIS1, HTR2B, CALHM2, SV2A, ITPRIP, IGLL5, S100A9, FKBP10, HLA-DQB1, RAB31, IBSP, FEZ1, LGI2, GPRC5B, TYROBP, KIAA1755, CTSK, EGR3, CCDC8, DPYD, NAT2, MAGEH1, SIRPB2, RARRES2, PLA2G7, DUSP5, RENBP, TRPV2, PHYHD1, RTN2, ADGRE2, CILP2, POPDC1, CLEC4A, HCST, GPR4, ATP8B2, OLR1, NIBAN1, LSAMP, CD300E, LRRC32, LOX, CADM1, CYP7B1, EVI2B, SEMA7A, KANK2, VSIR, CILP, CERCAM, KLHDC8B, CST1, DLC1, COL1A1, PTGDS, COL10A1, LIX1L, RFLNB, GJA4, TENT5B, DBN1, IL4I1, MAPK11, ZEB1, MAMLD1, APOBEC3C, CD74, PLAAT3, DEFB1, GNAO1, CLIP3, IFITM10, PNMA8A, ADA2, ALPL, SLAMF8, CCL4, PMEPA1, SORBS1, RBPMS2, PCDH12, SHANK3, CCL18, ADGRA2, FDCSP, SLIT2, MAP3K3, IL18BP, TUSC3, NFAM1, TNNI2, MRC1, REEP2, CTLA4, POSTN, WNT9A, RTL8C, CIMAP1B, CAV2, THY1, GPBAR1, NPTX2, SNAI1, GADD45B, FBN1, ZNF467, DPYSL4, SPON1, CD86, PTPRM, GULP1, GYPC, SLFN5, TREM1, UBTD1, CSGALNACT1, LDB2, PRICKLE1, STOM, LTBP2, NREP, DACT3, SELP, DUOXA2, RGMA, NOTUM, LAMA2, SLC1A3, APBA2, IL7R, SHISA4, HSPB8, HHEX, NACAD, GNB4, SLC37A2, CDH11, PILRA, TCEAL3, THBD, PDGFRB, ADARB1, CD248, TAMALIN, SEMA3G, CDO1, CLEC7A, EML1, TMEM45A, SDC2, MEIS2, HIC1, SPARCL1, MMP17, DOK3, CD53, ITM2A, SOD3, TNFSF12, FOXC2, SMIM10, SVEP1, POU2F2, HLA-DQA2, ARHGEF25, PLPP7, GPX7, KIFC3, CADM3, HSPA12B, TREM2, SGCD, GBP5, FAM180A, PLN, APBB1, MAP1B, RNASE2, CTSW, ABCA1, CD2, FMOD, EDIL3, RBMS1, LY6E, PDZD4, SPINK4, LMCD1, DPEP1, GAS2L1, FGR, CALHM5, RAI2, CST2, SHISAL1, IGFL1, HIP1, TCF7L1, NR4A3, MDFI, NLRP1, HEYL, TIGIT, CCN4, NAP1L3, FST, FOXP3, HAPLN3, AQP1, MMP9, PXDC1, PLXDC1, DCHS1, LAMA4, MMP11, BAHCC1, FBXO17, GJB4, B3GNT9, COL6A1, RAI14, FZD8, ITGA7, FNDC1, PCDHGC3, CFD, NTN1, GREM1, ELMO1, HHIPL1, GEM, GLIPR2, MATN3, TSPAN4, COLEC12, GPX8, SH3BP5, MGP, FJX1, IL3RA, PLD3, PLAAT4, PDGFC, ARL4C, ANXA6, DAAM2, TPSAB1, CRMP1, KIAA1549L, SMARCA1, VWF, JAZF1, SLC11A1, VAMP5, KLK10, GRP, TNFAIP6, SFRP4, SULT1B1, S100A3, PDLIM4, SORCS2, ZNF469, CD37, NDN, SLC4A11, WWTR1, PRRX1, DEFA5, FAM110D, VIM, CYYR1, LRRC25, TMEM200B, KCNJ8, EGFL6, BATF, FPR2, GPR183, PLAT, RASIP1, P4HA3, PLXDC2, MYOF, CXCL13, PHGR1, HLA-DQB2, AQP9, CLEC14A, SAMD4A, RCSD1, CCL13, CLEC10A, COPZ2, SPOCK1, AXIN2, IFIT1, LCP1, PLPPR4, EPHB6, ADAMTS5, PYGL, HCK, LYZ, HSPA6, GPR176, CLCA1, EHD2, PDE1A, MFAP2, CCL19, KIF3C, TMEM119, UBD, IGFBP6, ZCCHC24, FLI1, SPEG, FHL1, EVI2A, PCDHGB7, NTM, CD84, MRAS, MEDAG, PDPN, SLC26A3, VCAN, CALD1, UBE2L6, TNFRSF4, FBLN2, CHST3, CSDC2, PI16, BST1, PLXNC1, FCGR3B, NES, PDCD1LG2, ACTN1, DIPK2B, FBLN1, SIGLEC10, MCAM, IL2RB, TUBA1A, CMTM3, ENOX1, ADGRL2, CD27, IGFL2, SNCG, CAVIN3, RGS2, CPZ, FBXL7, FCGR2B, TRIM22, MYO1G, STON1, CD34, FGL2, IKBIP, SPON2, PGM5, NFATC1, COL5A2, RERG, SPOCK2, KRT6B, TMEM140, PDLIM7, BMERB1, GIMAP4, CD82, ELK3, TFPI, EVC2, WNT2, UBASH3B, CRABP2, TYMP, ITGA5, LOXL3, LTBP1, ZNF618, DIP2C, SYNPO, PREX1, CLCA4, ZNF853, FNDC4, FOSB, CHST15, FN1, MMP19, CTHRC1, HMGCS2, HLA-DOA, RUNX2, NCF1, LGALS1, RETN, IGFBP7, VAT1, KDR, PPM1M, DIO2, AMIGO2, CLIC4, KCTD12, CALHM6, TNS2, MXRA8, GZMK, LAMB2, CASP5, SNCA, MCC, MAF, NLGN2, CXCL10, HLA-DRB1, FLT4, CALCRL, CA11, IFI6, PLEK, SGCA, ZNF521, LY86, IDO1, DPYSL3, LRRN2, SUSD2, CCR1, OAS2, HCLS1, C1orf162, STARD8, HS3ST2, CYTL1, ARHGAP30, CD40, IKZF1, CLEC11A, IFIT2, SPN, VIP, P2RX7, SDS, HSD17B6, ATP2B4, MFAP5, RAMP1, BTBD19, PTGIS, IFI44, CRYAB, CDKN2B, PTN, DTX3, PPP1R16B, LYNX1, YPEL3, C1QA, HAVCR2, KLF9, PDE5A, PTPRS, CD36, CMKLR1, ITIH5, MYCT1, FYB1, OLFM4, S1PR3, MOXD1, PRELP, COL4A1, NR2F1, FPR1, APBB1IP, CLDN5, MXRA7, PLBD2, CLEC4E, BASP1, A2M, LRRC19, ITGAM, ADH6, FRMD6, SYNPO2, GBP4, ELN, TCF21, OLFM1, ADAM8, KRT17, CHSY3, DAPK1, CCL7, GNA15, A4GALT, SULF2, CLIC2, CCDC3, BCL6, MAOB, GZMH, SERPINE1, ARSI, SCARF2, PODN, CRISPLD2, MSC, CD209, THBS4, CD274, UNC5B, OGN, CLCF1, PRDM1, AKT3, MYO5A, GPR84, TCEAL7, EBF4, PPP1R3C, NEXN, HAND2, GAL3ST4, BMP1, PRAF2, ETS1, LYVE1, IGFBP5, ZSWIM4, ANOS1, SULF1, CD14, HLA-DRB5, VMO1, GREM2, IRF7, SCRN1, TSPAN2, CCR5, PSD, BCL9L, CXCL8, CYP1B1, ECM1, ALDH1A3, MMP12, FBLN5, TNC, RASGRP3, SLA, PDGFRA, TLR8, MMP7, POPDC2, GMFG, SIGLEC14, RECK, APOC1, APOE, HLA-DPB1, C5orf46, PPBP, CSF3R, CD4, ICAM1, PCDH7, CNRIP1, CD7, ARHGAP31, TENM4, ADH1B, AIM2, LMO2, DZIP1, C8orf88, CLU, ITGBL1, CD83, RASSF5, ADAMTS2, LILRA5, NCKAP1L, LAMA5, CCN2, C1S, GLI1, GASK1B, CCL3, PTAFR, ISM1, TNFRSF18, HK3, VCAM1, CPXM1, C4B, IL1RN, FCGR2A, REM1, P3H3, DCN, MX1, NKG7, MEP1A, CYTH4, UCHL1, ADAMTS1, WAS, CTXN1, MEX3B, ANGPTL2, CCL2, CFL2, CDKN2A, ECM2, PDGFRL, SPARC, S1PR1, ECSCR, SOX18, TGM2, RCAN2, SPOCD1, TSHZ3, DRAM1, GAS7, CDK14, NID2, APOL4, CCDC184, CYS1, RUSC2, CTSD, FZD1, FCER1G, CST6, JAM3, HTRA3, SYT11, TRO, MFGE8, RSPO3, CD3E, FAM78A, PPP1R14A, DYSF, ESAM, FOSL1, RTL8B, KRT6A, TMEM86A, ITGAV, CYTIP, CPVL, CDH5, NXPH4, IL21R, CHRD, FERMT3, CCL22, PRF1, NCS1, ROBO4, STAT2, KIRREL1, ZBTB46, HLA-DMA, PTPRU, ACP5, ITGAL, LTB, SYDE1, S1PR4, OLFML2A, MZB1, IFIT3, TNFSF9, TRNP1, CHI3L1, ZNF512B, MS4A4A, LIMD2, ACKR3, COL12A1, AIF1, CCN1, PLEKHF1, HSPG2, CDR2L, GLIS2, GNG11, SGCE, GABARAPL1, ACTA2, PPP1R14D, EVL, BOC, GAMT, CAVIN2, GIMAP6, TPM2, PLPP4, DES, RBP2, FABP4, TMEM132A, SDK1, GPR15LG, ARMCX1, SALL2, SLC9A9, CYP26B1, APLNR, SLIT3, CFH, CAVIN1, CSF1R, TWIST1, TOX2, RAMP2, VSIG4, MMP2, RGS1, FCGR1A, SSC5D, ARHGEF17, GLT8D2, SH2D3C, CCL4L2, TENM3, GPNMB, INKA1, OSMR, DCBLD2, ALDH1L2, MAFB, ALOX5, CAV1, CHST1, ANKRD65, ITGB3, CDIP1, SHISA3, ACTG2, KIF26B, RCN3, EPHA3, COL18A1, RASL12, PHLDA3, LILRB3, KCTD11, CYTH3, CD180, ELFN1, ROBO1, ADAMTS14, HEG1, MAP1A, S100A8, PDGFB, EMP3, PLVAP, CHRNA3, RIPOR1, TMEM273, WARS1, CCL11, SLC4A3, CHST11, PLAU, HSPB7, PLA2G2D, TCN2, FSCN1, LCP2, COL16A1, ARHGEF15, EMP1, PHLDB2, PSTPIP1, ITGB2, KRT7, TMEM204, CCDC102A, FSTL1, PCDH17, STMN3, ADAP2, BTK, SLAMF7, SCPEP1, GSN, SVIL, OLFML3, ADAM33, FBXO32, PLEKHO1, LBH, FLNC, LILRB4, EMILIN2, CXCL12, HOXD9, GPSM1, IGFBP4, TPST1, NOX4, TPSB2, PTGES, CD109, SLC24A3, ABLIM3, HOXC6, OSM, SCARF1, PRR16, FAM20C, CD52, PIK3R5, AMOTL1, MEGF6
Column: Table_1.xlsx-Sheet1-DEGs_between_the_high_and_low_expression_subgroups_by_the_median_level_of_BGN_expression
Caption: obtained (adj.p-value < 0.05, fold change > 1.5 or < -1.5, Figure 6A and **Supplementary Table 1**)  Click here for additional data file

Genes (40): KIR3DL1, IL10, GATA3, CD8A, HLA-DQB1, IRF5, FOXP3, CD2, STAT6, STAT3, CD86, CCR8, CD163, KIR3DL2, HLA-DRA, KIR2DL3, CCR7, IL13, STAT1, KIR3DL3, HLA-DPA1, KIR2DL1, IL21, HLA-DPB1, MS4A4A, CD19, IL17A, CD3E, BCL6, CD3D, KIR2DL4, CD8B, STAT5A, VSIG4, STAT5B, CCL2, STAT4, CD79A, CD68, KIR2DS4
Column: fonc-11-761030.nxml--Gene_markers
Caption: (IL-10, CCL2, CD68), M2 macrophages (CD163, VSIG4, and MS4A4A) and Tregs (FOXP3, CCR8, TGFβ) (**Table 2**)  Correlation analysis between BGN and related surface markers of immune cellsCD8ACD8BCD3DCD3ECD2CD19CD79ACD86CD115(CSF1R)CCL2CD68IL10INOS(NOS2)IRF5COX2(PTGS2)CD163VSIG4MS4A4ACD66b(CEACAM8)CD11b(ITGAM)CCR7KIR2DL1KIR2DL3KIR2DL4KIR3DL1KIR3DL2KIR3DL3KIR2DS4HLA-DPB1HLA-DQB1HLA-DRAHLA-DPA1BCDA-1(CD1C)BCDA-4(NRP1)CD11c(ITGAX)T-bet(TBX21)STAT4STAT1IFN-γ(IFNG)TNF-α(TNF)GATA3STAT6STAT5AIL13BCL6IL21STAT3IL17AFOXP3CCR8STAT5BTGFβ(TGFB1)

Paper: PMC8790701
